Paper: PMC8698181
Source: Rummagene, which extracts columns of genes from supplementary tables. Genes are given as human symbols even where the study used another organism, and not in the table's order.

Column: animals-11-03347.nxml--Gene_Name
Caption: https://genome.ucsc.edu/cgi-bin/hgPcr, accessed on 4 July 2021. The complete list of primers is shown in **Table 1**  Primer information: sequence, size of the amplified fragments of transcripts and accession numberEEF1A1YWHAZUBA52HSPA1AHSP90AA1GPX1PLAC8TLR2ATP1A1BAXBCL2DNMT3AAKR1B1IGF1GSTP1HSF1PTGS2TLR4
Genes (18): AKR1B1 ATP1A1 BAX BCL2 DNMT3A EEF1A1 GPX1 GSTP1 HSF1 HSP90AA1 HSPA1A IGF1 PLAC8 PTGS2 TLR2 TLR4 UBA52 YWHAZ
